Paper: PMC7196676
Source: Rummagene, which extracts columns of genes from supplementary tables. Genes are given as human symbols even where the study used another organism, and not in the table's order.

Column: VMS3-6-196-s001.xlsx-Sheet5-gene_short_name; VMS3-6-196-s003.xlsx-Sheet2-ED5
Caption: and without embryo, including SPP1, IL18, WNT16, WNT2B, WNT2, HOXA6, LIFR, NTS, PTGS2, CXCL14, **S1**  Click here for additional data file
Genes (1879): CKAP5, ACSF3, ENG, SLC24A4, MT2A, GIGYF1, PCED1B, NPR3, TIAM1, MARCHF8, RASAL1, EXTL2, ADCY6, GIPC2, SPRY4, ZFP36, DSCC1, GADD45G, HCLS1, GOLGA4, COL4A3, ERMP1, GMFB, SLC31A2, BAIAP2L1, SPHK1, UCHL3, SLC60A1, GRHL2, MMP1, PPIF, BUB1B, ECHDC1, RFX7, DLG1, TFRC, GDF6, SH3YL1, SCAP, MTMR3, ATP13A4, FAXC, CNTNAP2, NOS3, POLL, DDR1, NCOA6, LUC7L, CCR5, CCNY, CXCR4, VNN2, EBF4, WDR4, HOMER2, NUMA1, SSBP3, WNK2, SLC25A15, F2RL1, TLR4, SNED1, ITGA8, GPATCH8, PRICKLE2, MED12, KPNA5, CLIC5, GAB1, REPS1, STX11, RND3, VARS1, EDIL3, ZBTB21, HK3, TBC1D9, DCDC2, PVR, SBNO2, SLC16A7, PTCH1, WWC3, NRCAM, SOD2, DDHD1, HAS2, SLC16A1, ALDH4A1, DAB2IP, CLIC4, MBOAT2, CES2, OSBPL3, TNFSF8, SCAI, YPEL3, EPC1, CCT4, FDFT1, SDS, SH2B3, ZCRB1, PECAM1, TPPP3, DGKE, THBS1, RUNX1, PLEKHD1, ADAM12, SMG5, RAB20, MBNL1, SMS, CDON, SFRP1, CDR2, SLC39A14, FANCM, SEC31B, DTNA, RTEL1, PTPRF, ATP1B3, FBXL19, SLCO1A2, NFYC, CACNA2D1, REPS2, TMEM106C, CTSK, THBS2, SMARCAD1, ATXN7L1, IL12RB2, CYTH4, CEP170B, PPRC1, PM20D1, KHNYN, NDEL1, GABPB2, TFCP2L1, TIMP1, FRMD4A, RNF213, LGR5, GCNT4, KNL1, IER3, MCCC1, ESR2, WASF3, TAX1BP3, ADGRE1, CACUL1, PPP4R4, ZNF483, PAX8, RAB8B, SHANK2, CYRIA, FGF1, ACOX2, TRPV6, RASL11A, PDE4D, CEPT1, FNIP1, R3HCC1, SLC36A1, TCAP, SLC26A3, PPM1E, SERTM1, RHOB, RIPK3, PBX3, ZNF398, N4BP3, THAP9, SLC2A3, TRIOBP, TNFAIP3, LIG4, GNL2, CA13, S100PBP, P4HA3, SIK1, CTSC, CDK12, C1QA, ZNF235, TMEM100, DNAH9, TUT4, YIPF1, WIPF3, THBD, P2RY13, PDGFB, F13A1, BEST4, AMD1, IFI6, PPARA, ARF3, TUBE1, OGFOD2, S100A4, CASK, ADIPOR2, EPHA3, NFKB2, OBSL1, DRAM1, SUSD1, SUSD3, FNDC3B, LAMP3, IFRD1, DYNC1LI2, PLAU, METTL9, RABGAP1L, ZNF384, CDKN1A, SAMSN1, CCR2, FGF7, GRM8, ST3GAL4, MRC1, OAZ1, AKAP6, ZNF395, EPHX2, VCAN, TOPBP1, RAPGEFL1, XPO6, PGBD1, BTG2, LTBP1, PC, S1PR4, KIF21A, COL4A2, BATF3, LAMA1, OFD1, DOCK6, ARHGAP26, TEAD1, PRELID3A, ECI2, RNF38, ABCG1, PSME3, BIRC5, CHST1, PDE4A, GNA14, ZYX, ANXA4, PCID2, RASEF, MSX1, PARVA, FUT1, ARAP2, TSC22D3, VPS37B, ENDOD1, SMPD3, TTC8, NOC4L, QPCT, ARHGDIG, SUGP1, PHGDH, PSTPIP1, QTMAN, BNIP2, RAC2, HILPDA, LCAT, AHDC1, SEC31A, WDFY3, SNX5, VRK3, SLC7A2, FGD3, SMAD9, CWH43, SYTL3, CC2D2A, IPO4, LPGAT1, NDUFV1, SPSB1, BCL9L, SLC38A11, TPCN1, P2RY1, FNDC3A, ELL2, PATZ1, REM1, KIF20A, SPNS2, CARMIL1, TST, EFNA1, TCF20, TMEM144, SORBS1, ADGRL2, BTK, CD69, CCAR2, SAMHD1, ITGA1, PTX3, MYORG, EGLN3, RWDD3, COL4A5, RASSF5, ETF1, GAR1, KANK3, CFB, SPIDR, SKIL, SLC4A4, RGS16, ITGA11, PARP12, ERCC8, UCK2, TLR6, POMT1, FARP2, PLIN2, GPATCH2L, SLC20A2, REXO2, ARHGAP32, MED31, ELOVL7, DSEL, ZMYND8, RTN4RL1, RGS14, FOXO3, LAMB3, TNFRSF12A, LRRC20, ARMC8, MOB1B, GSR, FTH1, LDB2, APBB3, PPP1R13B, RUBCNL, GLDC, XRN1, CYRIB, NKTR, SYNPO2, ZC3H12A, BICDL1, PSPH, BLTP3A, GPR180, NOLC1, ME2, TNIP1, MEP1B, TCERG1, DSG2, HJURP, ETS1, SDR42E1, GCA, CTH, CCL2, SH3TC1, RNF19B, JUNB, OVOL2, USP47, SLC37A1, SPHK2, ROGDI, GPT2, ZNF268, SMAP2, ADAMTS6, UBFD1, PTDSS1, SMURF1, RAI14, RAB30, CCNB1, CTSS, CD82, PEX6, MMP16, CDC42SE2, KCNK5, CD44, RAB24, TRAF1, CA12, SLC25A51, ZNF605, TRERF1, TEP1, NCF2, PPP1R15A, PGAP1, SLC44A4, TAGAP, ZMYM3, SLC6A6, ZNF239, MOCS1, FYB1, KANK1, ARHGAP6, CCDC62, LAMA2, USP40, BZW2, ERBIN, ZNF23, RBM4, RASSF9, PDE7B, PAPSS2, GASK1B, SLC22A23, GLIPR1, SNX33, PRXL2B, SUN1, SFN, LNX1, TDRD1, TRIM3, SHTN1, GNL3, IL2RG, NCOA7, HEY1, CA5B, RAPGEF2, PSME2, SNTA1, ERICH1, C3AR1, AUTS2, KLF15, GBGT1, MIER2, BCL6B, CBY1, TLL2, SAT2, MICAL1, SCIMP, SEPTIN4, NFE2L2, SNX25, PLA2G10, ST14, C1GALT1, TNFAIP8, RC3H1, IL20RA, PRPSAP1, RNF183, MYOC, PEX5, KIAA1328, GJB2, RAMAC, DIAPH1, MUC1, DNAJC28, PTGIS, UBN1, MAPKAP1, NYNRIN, DYRK1B, SGCB, NDP, SDC2, MAP6D1, DHTKD1, THNSL1, ZNF436, TRMT13, ACTR3B, CDO1, CCDC86, TRMT44, SFPQ, LTBP2, TMEM176B, SMARCD2, HS1BP3, INPP5F, MON2, ENC1, ATP6V1C2, TBC1D2, RPS14, RPF2, FHL3, B3GALT1, ANP32B, TMPRSS9, MAP4K4, CLU, MEX3C, USHBP1, GREM1, METTL24, C5AR2, SMPDL3B, NPC2, ZC3H7B, SLIT3, ALOX12, LCP2, GBF1, MMP28, SLC25A32, MAPDA, TAGLN, LRIG1, STN1, CEP170, FBXW4, HIVEP3, URB1, ZNF606, PAQR7, JMJD4, CD274, FXYD1, RPS6KA6, PIM1, PHRF1, MECR, FKBP11, SPP1, ZBTB18, GPRC6A, PAX2, ZNF709, PRPF3, SUN2, GJA5, EMB, XPO1, SPTBN2, TPM4, PRIM1, DLGAP5, SPATA9, SAMD9, LRATD2, PPFIA2, TM4SF18, TNS4, PPP2CA, MAFF, PARD3, EIF5A, SARDH, DACT1, AXL, TMEM87A, GTF2E1, RBM41, ENPP1, CAPG, ADAR, B3GALNT1, NAA50, NUDT16, REV1, DAPK1, HSDL2, WDFY2, OTUD6B, FBXO38, PARVG, MYBBP1A, CNOT1, LONRF3, AMPD2, ZRANB1, SLC25A36, SEL1L3, LRP8, MAP2K6, GRWD1, DSE, HAPLN3, COCH, CMBL, PAPOLG, VEGFA, RFTN2, BTRC, OARD1, UBAP2L, CSF1, SEC13, DSG3, ACSS2, NECTIN3, TFEC, SMIM7, ODC1, COL12A1, CLSTN3, BIRC3, SYNRG, BASP1, FRRS1, EXOG, CLEC4A, INHBA, SLIT2, CORO1C, KLHL15, MKRN1, DENND4A, ATP1B1, DNAJC5, GPR137B, CANX, SUPT16H, SNX16, SFI1, SLC44A3, EFNA4, URGCP, SLC28A3, SPC25, LDHA, AGTPBP1, ADGRG3, IL1RN, TMEM37, FAU, ZNF3, TDRKH, RBM47, PRC1, KIAA1671, LHFPL2, CENPH, AMDHD2, ARHGAP25, SYTL2, CD5, STK36, BAG3, PSTPIP2, APLN, PMS2, LDLR, KGD4, SEMA6A, EPHX1, CKAP4, TRMT6, PLPP6, PRR16, AGPAT3, PDPN, MET, IFIT2, BAX, CIB2, ACTN1, OSMR, PCNT, MLKL, UBXN7, IVD, NEK1, TYROBP, ISM1, PANK1, CADM4, FAM13A, RGL2, SLX9, TAL1, TFDP2, RWDD2A, NPM3, TFAP2C, MAP3K8, MRAS, PPP1R3B, THRAP3, CD47, RTF2, LBR, WFDC3, MAP7D3, EIF4A1, SESN2, HARS2, KALRN, SALL1, NHS, EBF1, KCNN3, SSUH2, CAB39L, PPIG, ZNF677, UBOX5, ARHGAP30, NBEA, TUBA1A, BICDL2, FGL1, TNFSF15, MFF, ZNF789, LCLAT1, CRY2, TRIP12, LRBA, AIDA, IHH, FXYD5, CCN1, PBX2, GALNT18, MARK3, ITGB6, HSPA6, DUSP5, RNF135, INPP5D, PAQR8, ANKRD28, PTBP3, HELB, HERPUD1, CSRNP1, NOM1, ITGAX, SLC37A4, PXMP2, LCORL, SMKR1, GHR, NLN, RSAD1, EDEM3, RALGPS2, PDCD4, MEA1, SFT2D2, ATP2B1, FOS, RPAIN, IL1R1, ST3GAL5, NLRC5, ASB9, PAG1, NDRG4, LAMA3, SLC43A3, ADH6, FADS1, HOMER1, SHPK, SORBS2, IFNLR1, NUDT6, SFMBT2, RP1, GBE1, CNKSR3, S100A2, ENKD1, RNF121, LAP3, SLC5A6, DHX57, USP38, CASP8AP2, RGS1, PCSK7, PGBD2, EEF2K, CXCL9, COA8, GPD1, MBTD1, IRF1, H6PD, DNAJC10, CKAP2, KBTBD12, TXN, PABPC1, VAT1, SCRN1, HDAC11, NBR1, KIF27, ASL, PSMD12, SLC46A3, ICOS, MCM10, DGUOK, FKBP5, CCR1, WRNIP1, ALDH1A2, RSL1D1, RARS2, GMPPA, DBP, SSBP2, ANK3, SLC26A2, FAM169A, STK17A, THADA, WDR43, ATXN2, SUGT1, MAN1A1, CFAP44, LRRC8A, TEF, ZNF214, FAM149A, STAG2, SLC68A1, WDR74, USP31, NPM1, IL2RA, MRPS9, MTA3, OPCML, ARID2, WWP1, HPN, PPM1H, ARHGAP27, GMFG, GINS3, KIF7, TLCD2, APRT, HLF, RYR2, PTPN3, RABGEF1, PAK3, SLC22A3, LRRC8B, IFIT1, CLASP2, TGFB3, CNN1, TENT5A, TMEM132B, RRP1B, ADAMTS14, NBEAL1, KCTD6, PPP1R1B, PKIB, CHI3L1, KLHL12, SYVN1, EPN3, RHOG, HYAL2, CD109, OAS1, STEAP3, SPA17, UPK1B, BAMBI, MCCC2, LARP1B, DCAF17, CCN2, GALNT3, CROT, PTPRZ1, SALL2, BCL6, WIZ, KCNB2, MYOF, FLT4, LIMK2, HSPG2, FMR1, ZNF599, TEX261, ABAT, ERRFI1, SCAMP5, RPS6KA3, TBC1D19, BCL2L15, PHACTR4, ALDH1A3, JUP, TARBP1, METTL1, GOLM1, CERS4, RAB29, HS3ST3A1, NR1D1, MACC1, SYTL4, LTV1, BRCC3, ALDH18A1, CD80, HEATR3, IGFBP6, COL4A4, ICOSLG, IFNAR1, CTDSPL, RFLNB, MYO1F, TMEM171, AP2M1, PALM2AKAP2, MCAM, RASA4, CCT2, SGSM2, MICAL2, PTBP1, AGFG1, SULF1, ATP2A2, HOXD9, PDZD4, THAP3, OPTN, TPD52L1, DGAT2, SLC13A5, TRPM3, MLLT3, IFT88, DCHS1, MYO10, VPS13B, COL8A2, SLC12A2, CHST6, FMNL1, EXT1, LOXL4, CD53, SRGN, FCSK, RIPK1, FBXL5, CCDC71, MKX, SLC30A4, IFI44L, GSAP, LRIG3, MAMSTR, P2RY14, ZBTB33, FAM20B, TMEM154, IGSF9, AUH, ATP6V1B1, ENPP2, MTHFR, OCLN, BCLAF1, SOAT1, DCAKD, IRF3, SERPINB2, CADM1, CMTM7, BNIP3L, ERCC6L2, BCAT1, KCTD15, NAV3, ECH1, PTN, TIGD2, SUSD2, MXD1, SSTR2, CH25H, TGFBI, N4BP2L1, TGFB1, PHF20L1, FRK, FAM107A, LIG3, ARID1A, RPS6KA1, CD14, PSMB9, ANKS1A, ALDH6A1, CSDE1, HERC2, DLG2, WDR44, CLDND1, ARHGAP28, CHRNA2, SOCS3, DUT, RAB32, ITGAL, HSD11B2, MCRS1, ALDH5A1, HIBCH, PSD4, ZNF207, TNFRSF19, SSH2, SLC16A10, LRP2, ITGB7, APLP2, BCL2A1, TSPAN13, COG4, EEF1AKMT1, SQOR, PGAP2, LYRM1, ARID5B, STX18, CBX7, MYO18A, MAOA, ABHD5, CXCL14, THUMPD2, DPT, NAT9, FYN, NCAM1, DGKK, SMARCC2, HNRNPC, MX2, B3GNT5, RRS1, MAU2, TUBB6, TLR7, CEMIP, F2RL2, DHX30, HEATR5A, AP1S2, APBB2, ICAM1, TIA1, KIAA1549, DNAJC3, HECTD4, MINDY1, FAM234A, BCAR3, CCDC50, LRRC17, OAS3, HSPA8, ZNF638, SAP130, LMAN2, CDC7, EDNRA, ALDH1L2, FRY, ACADM, IRF6, FAM43A, HTT, TLCD3A, SECISBP2L, PSMB8, BTG3, MFNG, EFCAB7, GLS, IZUMO1, MINAR1, CAMK1, GDPD1, CCN4, KCNN1, TMUB2, ST8SIA2, IDH1, DBT, FADS6, TXNDC16, SPAG1, PXMP4, DST, CCDC24, PTPRU, LPAR3, SPTBN1, IGFBP3, CCSER1, MFHAS1, ARAF, ARL4D, CCDC8, RASD2, MMP7, EPHB1, ASB3, FOXRED2, CDKL2, EPDR1, ENPP5, CEP135, LAPTM4B, CAPN1, STAT3, MSLN, ROS1, TNFAIP6, USP43, ALOX5AP, F5, PDZK1IP1, TRAPPC13, SCLT1, ABHD4, BZW1, PUM1, ACSS1, FNDC5, DDAH1, CLDN10, ADRA2B, HSP90B1, DNAAF5, CSF2RB, PLAC9, BMP2, AIF1, EPB41L4B, ECHDC3, RAB11FIP4, CXCL10, MIEN1, AMOTL2, SYT9, HTRA1, NF2, TAP2, RPP14, CWC22, NCOA2, KCNS3, USP2, KDELR3, TLE3, SCARA3, SLC1A1, FGR, IFT54, FAM89A, HIPK2, ACTR3, AMT, LRRN1, RRAGD, SDSL, SLC6A20, GCDH, DYNC2H1, TAOK3, TARS1, MARCHF1, LAMC2, SPIN1, NRP2, TLR2, ADAMTS12, OXTR, DDT, HIP1R, CBR4, LCP1, PLAAT3, ENTPD1, CEP350, GEM, ADAP2, DDX39A, HEXD, ITGA4, PSMB10, NTS, MRTFB, NPY1R, DMAC2, ADM, ARIH2, PDXK, GNMT, BSDC1, ZBTB37, PREX1, CCNL1, CREM, RHBDL2, HOXB3, COG7, SLC47A1, GPM6B, CCDC138, ZNF500, THUMPD1, LPCAT4, ZFP14, VOPP1, WDR17, RAB3B, C7, DBI, CCDC146, RETREG1, LPL, BHLHE40, EPHA2, CHST15, HNRNPF, ADGRL1, TSPAN1, ANXA7, CYTIP, PSAT1, PLA2G4A, PLEK, PRG4, CNTROB, SORBS3, CBX2, SMARCD1, ZBTB38, NEDD1, TLR3, TNFRSF1B, GJB5, SLC20A1, CALU, KLHL8, LUC7L3, VMAC, IRAK4, PTAFR, KLHDC4, TLCD4, TMEM176A, SHISA2, BAZ1B, FAS, NOP56, ANGPT4, OSBPL9, SZT2, UTP20, PROCR, DOP1B, HSPH1, EIF4G1, CASS4, B4GALT6, STK17B, RHOBTB3, HOXD4, SDC4, ATP11C, WNT2B, CHPT1, KLF6, MOCOS, ATP8B4, RAP1GDS1, MBOAT1, HAPLN1, EML6, PICALM, FXR1, DDX21, AMN1, ADAM33, F3, WNT2, DOCK10, LIMA1, WDR75, HOXA6, CFTR, IQCK, WSB1, ALG1, CTSB, SLC19A2, PIK3R1, KLC1, CCDC88C, SHC2, HIVEP2, KRAS, TMEM25, TBL2, SLC9A5, HNRNPA2B1, EVL, CORO1A, ZDHHC18, ENPP4, UTRN, CD247, ZNF699, CIDEA, EYA3, TMEM164, ARGLU1, PKP1, NFKBIZ, CXCR6, RFX6, ATP13A2, TBC1D30, ADD3, AP3B1, PIR, WDFY4, MIA, RSPO3, DCN, DTX3, FUBP1, PRR15L, SH2D4A, ATPSCKMT, NCKAP1L, LIN7A, GLDN, REXO1, ZNF692, VASP, TPGS1, SGK1, KIAA0930, CLN3, LMCD1, CFP, SEMA6B, C1QC, KDM6B, ALMS1, NEO1, APMAP, ABCC1, SND1, RBM25, PLLP, MCTP2, NCF1, ETFBKMT, RWDD4, YBX3, MORC2, KCNE3, ACSS3, GPRC5A, NSUN7, RNF150, ELAC1, GCHFR, COBL, UTP23, HDAC2, ERAP2, CHD9, IL7R, SSB, SPDEF, STRA6, IMP4, SLC35E3, EPB41L4A, ZNF333, PCSK5, FOLR2, P3H4, GATD1, RNF43, APOBEC2, CLDN3, TPBG, ISOC2, SLC12A6, ZNF568, WBP1, ECE2, GPC6, MPEG1, ABI3, CASP4, PLXNC1, NFIB, DEGS1, GFRA2, WNT16, LRRC45, ATF7IP2, TRMT1L, INSR, MTARC1, HMGXB4, RTN4, SPDYC, PDE6G, CRYAB, PFDN4, ATG2B, GMNN, STXBP6, CREG2, COL4A1, P2RX4, CDH17, IL17RD, NQO2, CD38, PKM, GALNT15, PLBD2, NEIL2, STXBP5, RRAD, CLCN3, OGFOD1, TNFRSF4, JADE2, MICAL3, CDC42EP3, CLCN4, OSBPL10, ZBTB16, GPRC5C, TRUB1, CBX8, EGR1, ADAMTS9, MILR1, EHF, TONSL, LIMD2, COTL1, CHTF8, KLF10, KIT, LRRC3, MKI67, ZSCAN26, PLRG1, PGD, SAMD4A, MGA, LYN, PLSCR2, MRM2, ZYG11B, GRP, HARS1, GNAI1, XPOT, TOM1, PDE4B, SMAGP, EIF2AK2, SLC16A12, UEVLD, CCNQ, NNAT, ATP8B1, AMIGO2, PALM, GTF3C3, ARG2, ANK2, NINL, TMEM200A, IL10RA, ACE2, OGDH, RASSF7, C1QB, POLR1E, ENTPD3, SIGLEC1, BDH2, SERPINE2, ZNF839, GDPD3, VMP1, PLCE1, EVPL, TIPE2, SP140, SBF2, SETD5, ORAI2, GAB2, B3GNT3, NAA16, CORO2A, ZNF549, LIFR, VPS13A, EMID1, MTRR, HID1, RAB31, FMO2, CCNT2, MTHFD2, ZZEF1, CLCN5, CLK4, CDK5RAP1, PLCB1, GART, PAIP2B, SERTAD1, SH3BP2, SUB1, PIKFYVE, TRIM37, ITGB2, ALS2CL, LDB1, CAPS, PDXP, HEXB, ZNF470, MSL3, OSBPL8, ARPC1B, DUSP1, PTPN6, ABL1, SPTLC3, COLGALT1, MMP15, PLAGL1, CKMT1B, NEK6, STRBP, PRRX1, ADSS1, IFIH1, ANXA3, ATP11B, ADAMTSL1, FUS, TNS3, DAPK3, RGS22, WDR3, GNA15, SFMBT1, WNK1, APEX1, FGFR2, FBF1, AASS, STEAP4, SYBU, GHITM, JADE1, BBS12, NCF4, ADAMTS4, BPI, SERPINF1, CNNM3, RASL11B, PRKG1, PDGFC, ODF2L, MYC, PTPRC, DNAJB14, TNFRSF21, WARS1, B4GALNT2, AAK1, CCDC18, GCNT2, ITGAV, SLC29A1, MACF1, ESR1, RNFT1, GCNT1, CSPG4, SYT13, ARL4C, ABCF2, SCNN1A, HNRNPH3, CMKLR1, YWHAE, TRIM45, ALDOC, NFKBIE, PTPRJ, IMMT, DOK2, ATP1A2, PTGR1, FHIP1A, PPM1K, TCF23, SLCO2A1, IL18, PROM1, ALKBH2, ZNF362, ADIRF, RPRM, MTUS1, BAZ1A, MCL1, ATP13A5, EPS8L1, ADAM19, MED23, YTHDF3, ADRA2A, FERMT3, ZNF462, PAPOLB, SHLD2, AKAP7, CCDC191, MX1, TP53INP2, JAG1, ADAMTS5, SLC3A2, KLHL24, C5AR1, BLTP2, TAF4B, BIN2, HCFC2, RNF44, MCOLN3, NSUN6, EPSTI1, TOP2A, TMPRSS2, ARHGEF10L, DNAJB1, KLK5, AP4B1, TNC, B4GALT1, TM7SF2, TRIM2, MAGI1, TMEM94, EEF1A1, USP46, NDC1, LAPTM5, MAP7D1, GRHL1, BAIAP2, BROX, KLHL6, TCEAL9, ZSCAN30, SIPA1L1, CRYGS, KSR2, RALGAPA1, SLC43A2, LIPA, PIK3R5, SELP, GLI2, COMMD7, OSR1, GNAO1, C1QTNF3, FCER1G, AGR2, TTC39A, SET, TMOD4, RGS7BP, DSP, HOXB4, ATP8A1, RASL10B, VEGFD, CDC25A, FKBP2, ITGA3, SRGAP1, HERC6, PLA2G4B, DUSP22, RAB38, ISG15, CALR, BBS4, PIK3AP1, SLA, PRP4K, GPRC5B, PLOD2, BDH1, MTCL1, KIF1A, PPP1R9A, ZNF341, STK39, INPP4B, ANGPTL2, AEN, ADK, RNF113A, GLCCI1, MTHFSD, ETS2, GLI4, SUCO, ATP13A3, KIAA1217, CPEB1, LSM14B, MMEL1, PRPF40B, XRCC5, HSPA13, IER2, SRPX2, SYNCRIP, HGF, IRF2, DNAJB4, ENPP6, CLDN8, ZSWIM4, ZNF132, FMNL2, SLC38A2, E2F3, KCND3, ALG3, MSR1, RTL1, FAM110B, EML5, MPHOSPH10, UAP1, CEP112, TBP, COLEC12, DNTTIP2, ZDHHC1, DNMBP, GSTZ1, ZSCAN21, GADD45A, EVI2A, TLCD5, MPST, AASDH, ZNF770, EDNRB, SETMAR, EVI2B, SGPP2, CPPED1, AMIGO1, TAP1, STAB1, TMEM219, VLDLR, FN1, ADRB2, EFHC1, AKAP8, MEST, BCAS3, TBC1D24, LDLRAD4, CPED1, FZD5, NUMB, PCOLCE, CD9, TINAGL1, KLHL33, BSCL2, ZNF652, MIER3, PTGS2, WDR36, NOP58, OXSM, PUS7L, PNO1, PCDH10, PTPA, WDR31, GLIS3, STON2, ARRDC1, HBEGF, PFKFB2, CLMN, MTX3, RAD18, HSPA5, KCNMA1, METRN, POT1, ABCA3

Column: VMS3-6-196-s003.xlsx-Sheet2-ED15; VMS3-6-196-s002.xlsx-Sheet4-gene_short_name
Caption: only were found at ED5, 1,059 DEGs were found at ED15 (Figure 1, Data **S3**)  Click here for additional data file
Genes (1655): TAF1A, CRY1, ZDHHC4, ATP11A, MED23, B3GAT3, KCTD12, TCEA1, LARP4, SEC23A, MIEF1, NCOA7, SLCO2A1, UNC50, TLR9, CRABP1, TMEM64, PLCG1, RAB14, TULP4, WAPL, REV3L, AGL, PRICKLE1, RNASEH2C, HRH1, HADHA, DDX17, GRB2, VAMP7, ERAP1, DSP, ASCC2, SF3B2, LAS1L, LRPPRC, PICALM, COPS8, ZNF462, ZNF333, RIPK3, CCDC82, ACSF2, RO60, ARPP19, SENP1, XRCC5, EMB, CHAMP1, PREP, ZNF639, METTL14, MRI1, HSPA8, NOP14, USP24, TSC1, TMF1, TUBB6, UCHL3, KNOP1, DLG4, TTC32, TUSC3, SNRPD2, CHD3, UBE2N, SLC26A11, GPR160, PDXDC1, GMPPB, GOLGA7, SAMD1, CEP350, FEZ2, TBP, DDX46, FARP2, APC, UGP2, PUM2, TRAPPC8, TOPBP1, LGR5, TIPRL, WASHC3, FAN1, CSRP2, MTF1, GTPBP10, TRIM3, P2RX5, RPAP2, LNPEP, ZRANB2, RC3H2, TTF2, ITGAV, TLE4, NONO, ZNF197, GLUL, SCOC, PRKDC, ARPC1B, ATP13A1, GTF3C4, SRBD1, MANSC1, ENPP5, RBM22, DNAJC10, GNA11, TRMT1L, USP48, SEC24A, POLDIP2, SYNCRIP, FADS1, MIS12, SUPT20H, NUDT6, CCNL2, BDH2, HSP90AA1, FBXW7, LMNB1, IFI44L, NCK1, GJA1, MIA3, SLC35D3, SASH1, TOMM40L, SFTA2, AREL1, PNPLA6, YAF2, PHF14, ABHD6, RIC3, GOPC, ARMCX1, TTC3, ACSL4, AP3B1, RBM3, PRCP, ADGRF5, ZMYM4, LRRN2, PDE4B, CRK, SLC35B1, SEC31B, EID2, USP34, E4F1, EPB41L3, SON, SCAF11, SNX6, LAMTOR3, DRAM2, BMP2K, MORF4L2, WASF2, SPP1, EVA1B, UBB, CLCA2, CD109, DEDD, USP25, POLG, MICAL2, APAF1, SPTAN1, TIMM50, EVI5, MT-ND6, HOOK3, KANSL1L, TET3, ARHGEF17, SH3GL2, IGF1, ATP6V1E1, PRKAB2, GPD1, NFIA, EPM2AIP1, MAPKAPK2, MCOLN1, HNRNPH1, MCM9, PCNX3, MPC1, SURF1, EIF4G2, PCOLCE2, SUCLA2, ORMDL1, FILIP1L, USP16, ERBIN, AMPD2, CYB5A, FAM168A, SPAG9, MMP19, FAIM2, PSMA5, FKBP3, GPRC5B, NREP, RHBDF2, DCAF15, TBPL1, RNASEH1, TBK1, TFIP11, TAF1D, GDE1, MYLK, HNRNPAB, FGFR1, CCDC97, ATE1, GATM, CCNC, PLSCR2, ZFX, TFG, DNM1L, HSPH1, ARRDC4, POLR2A, ZBTB44, CDKN1A, FARP1, ZNF596, ZNF407, LRRN3, PYCR1, DDHD1, SLC7A9, BET1L, SERPINH1, SELENOI, SEC14L1, GPCPD1, NDFIP2, BCKDK, RBMS2, SVEP1, ZNF214, CLASP2, CSNK2A2, FGD3, SYMPK, BCKDHA, LEO1, USP9X, KIDINS220, CSNK2B, TRMT13, TTC4, TM2D3, C1QC, BTD, IFT81, AFG2A, LONP2, PAPPA, NMNAT1, SMIM14, AFF2, CBLB, ADIPOR2, NMT1, KIF27, SERINC3, FKBP10, ACTR3, DOCK6, TMEM62, WDR1, MDGA2, ATF2, TDRD7, BLTP2, RNF115, MRPS12, SEC62, TRIP12, EPHA7, ZFC3H1, CACTIN, SLMAP, ACADM, SORBS2, RRAS2, TXNL1, SLF2, PRUNE2, COG5, RCHY1, DNASE2, ARL5B, PTPN3, GAB3, CCT4, COPG2, BBIP1, TNPO1, CSNK1A1, SLC25A36, DAGLB, ALG8, OSGIN2, RACGAP1, NUMA1, EEF1AKMT3, PPP2R3C, DOP1A, FDFT1, ARHGAP27, EXOC6B, ANK1, PSMD12, FAM149A, NAGK, STOX2, LIPA, RAB31, FLII, POLR2G, VARS1, EIF4E2, RINT1, UTP3, AZI2, KCTD2, SIPA1L2, AQR, CTNNB1, SLC52A2, PLXDC1, PATL1, ZNF23, EFEMP2, CLSTN3, ZC3HAV1, GOLGA4, TRAPPC11, ZNF106, TCF20, SAMD4B, CLDN8, RAD50, OXSM, ISOC1, FUBP1, LGMN, TLK2, NID2, TMED9, GAPVD1, GATAD2B, ST13, MBOAT2, RAB1A, IFT88, STARD3NL, EFCAB7, MATR3, RSL1D1, SEC24B, OXR1, ARHGAP26, CDHR5, FAM124B, MGAT4A, NEMF, ACACA, TMTC2, ARRDC2, CPSF2, PGM2L1, NEDD1, ANXA6, DPP8, TRAK1, ADAM9, GRIN3A, RESF1, PPP2R5C, YIF1A, EIF4E, LUC7L3, B3GNT2, ARHGEF3, TMEM44, RCN1, GNL3, CKAP4, ATP9B, CCDC90B, ADD1, PPP4R3A, JAK2, TIGD2, ATXN2L, RXYLT1, COL16A1, OSBPL9, DCBLD2, IL10RB, SREK1, TRIQK, SLC1A1, PTGIS, STK25, CTSS, B4GALNT2, ANO1, HTRA2, SLC19A2, ARHGEF6, TM7SF3, LPGAT1, RBM47, GIT1, RALB, SHC1, GGCX, FAM13B, PRSS16, TMEM184C, CCM2, VPS13C, PATJ, PTPRZ1, ICA1L, ITIH5, RHOBTB3, CNTNAP2, SPPL3, PRORP, ACLY, ATOSA, PLOD2, TPMT, KLHDC10, POLR2J, EIF2AK2, DLL1, HNRNPC, PLEKHA2, CLIP2, TRPM4, SLC8A1, KCMF1, STRN3, SREBF1, TMBIM4, RFXAP, NDUFC2, VGLL3, GRAMD1A, TNRC6B, ARHGAP28, ELOB, GALNS, ZNF518B, DDX3X, ASAH1, GLCCI1, NAPEPLD, MGAT1, IFT80, TPM1, FLOT2, ANO4, CDC14A, FKBP7, PSMB4, LUM, TAOK3, ZNF8, SLC25A12, CRTAP, TAFA3, THEMIS2, TATDN2, RNF111, ANK2, MZT1, FEM1C, CD44, ARID1A, KIF20A, MX2, PRP4K, PSME2, ATRNL1, ZNF292, VEZT, NEO1, SMPDL3A, SMC2, PDCD10, RPL22L1, BDP1, DLC1, AKAP9, TMEM131, SPIN1, NUP54, BRD7, BUD31, SULF2, SPARC, ARHGEF25, WDR41, THRAP3, TENT4B, LFNG, SLC30A7, ANKRD52, SMARCAD1, ELOC, OPHN1, TXNDC9, RPL28, NABP1, KIF2A, P3H4, USP8, CDK16, PAK1IP1, PI15, PSMB2, CSRNP2, HDAC1, PADI6, N4BP2L2, COL4A1, FOXP1, INTS4, SMARCE1, TMEM168, TMEM100, INSR, EXPH5, GALNT2, FLNB, ZNF184, KBTBD3, STK17B, PANK2, LRRC23, SERP1, YAP1, LAMA2, MRPS18A, KRABD2, S100A14, LRFN5, MAOA, ALG1, SIRT1, STIMATE, SLC25A3, SLC2A12, OSBPL3, FSTL1, ECPAS, USP1, IFNGR2, NUP98, SIK1, CCDC91, GPM6B, KRTCAP3, MARCHF7, EPB41, FAM76B, FZD3, TMEM26, ZNF827, ATP1B1, ADAMTS7, LRIG2, SEMA6C, LCP1, TEK, MTMR9, XPO1, GRK5, RAB3IP, ATP5F1B, ADAMTS5, PPP1CC, GALM, CHIC2, MLYCD, GPBP1L1, ATRX, PRR15L, CDC73, RALGAPB, S100A4, PRKAG3, RBPJ, LMAN2, SLC9B2, NAT9, RMND5A, PCGF3, SPIDR, ZNF622, MEIS3, LOXL4, EPSTI1, ZNF654, NOTCH2, CHD6, PRRC2C, PCDH12, ST6GALNAC6, FYRD1, TCF4, TENT2, MRPS23, KLHDC2, PLPP3, SLC25A51, TMEM256, PLK2, TYK2, CNTLN, ABHD4, WSB2, CIDEA, R3HCC1, RNF150, ALG9, SYNE3, LEMD3, MTA3, FNIP1, DGKZ, ALOX12, S100A10, CTSO, RNF181, PLEKHA3, PAPOLA, CLCN5, CLDN4, ATG12, REXO2, TGIF2, UBE3B, CYRIB, YIPF6, RCBTB1, LRP2, PRKG1, OGDH, SLC2A3, ADNP2, PHF20L1, MCM7, CIC, LRRC31, FBXL7, PEX13, PHF6, FUT1, CDV3, DOCK9, ZNF207, CWH43, VKORC1, CCPG1, FBN2, TLN2, CDC42SE1, TCOF1, POLDIP3, ATP7A, MANBAL, ATG5, CNOT2, ZZZ3, PURA, PSMF1, PALM2AKAP2, EPPK1, TMEM131L, NR2F2, NINJ1, RNASEL, CAP1, ADCY9, CCDC3, CSTF2, WIPF1, NUDT21, DOCK7, QRICH1, EIF3I, RETREG1, ZRANB1, HERC3, UGDH, DNAJC13, PCMTD1, PIAS1, DSG4, PPWD1, PANK3, UTP15, ATRN, ALG13, ACBD5, CEP70, MFAP4, DHX40, PTX3, BCAT2, RB1, STAM, KMT5B, CUL5, LARS1, SESN3, PPFIBP1, CAMLG, GTPBP2, NPRL2, TNPO3, WDR75, GPBP1, UBE2J1, MRPL43, GRK2, IFT20, ACSL3, GAB1, BUB3, FAM171B, MSH4, APPL2, CRLS1, EIF4EBP2, RASSF9, ZFP82, PCIF1, UBN1, CCDC80, SLC29A1, RPL6, MET, EHD4, SEC31A, CAPZA1, ARHGAP6, MAP3K7, WDR12, TMEM258, TRAF3, LRP5, PSD4, DHX58, IGFBP2, UBR2, SEMA3C, DENND5B, FUBP3, ANKRD50, INVS, GTF2H2, F2RL1, TEAD1, RPS6KA6, GPATCH2, M6PR, TMEM11, HFM1, IMPA1, NAP1L1, MTO1, CUEDC1, ESR2, MAP3K6, WRNIP1, TMEM260, TARBP2, EWSR1, SNAI2, MEGF8, ELOVL1, SAR1B, UBE2G1, GLG1, SENP6, NUDT4, GNAI1, NHLRC3, COL5A1, NAALADL2, OPA1, WDR46, ILDR2, OSGEP, PRRX1, NDUFS3, FGD4, EGFR, FRZB, KDELR3, TUBGCP2, TPR, PTPRB, GOLM1, CASP3, TGFB1I1, RBFOX2, SERPINE2, CD151, OSBPL1A, CLN3, KANK1, SENP2, B4GALT7, TNXB, NAGLU, DYRK1B, UTRN, QSER1, ARL6IP5, PKM, COLGALT1, CBX5, KLC4, AASS, NDRG3, SMAD4, UBE4B, BAZ2B, CCDC9, CAPZB, TAGLN2, BPNT1, ERICH1, UBA5, GAPDHS, FRMD4A, RASSF8, SIPA1L1, XPR1, DCP2, NECAB3, NOL11, BECN1, SEPSECS, ATP5MC1, ADAMTS19, PRNP, TCF12, LIN7A, CLNS1A, MAP4K4, PRKCI, SLC25A25, SYBU, TNPO2, TLCD3A, KCTD21, GPX8, SLTM, TAP1, PCF11, ERGIC2, DNAI7, SSH2, SDSL, CHD9, PGD, SCAF4, BCLAF1, TBCA, SMARCA2, PLXDC2, HCRTR1, THAP5, NAPB, RAPGEF6, CISH, WDSUB1, ITGB4, ENPP4, TMEM248, NANS, STYX, VPS26A, ABI2, KANSL1, ATG16L2, ZNF768, RNF11, EFNB3, FGF1, UBE2L6, HNRNPD, MTMR1, PRPF40B, ACSM3, TOMM70, ZNF644, PDIA6, CEBPZ, SPATS2, ZBTB18, WDR13, PPCDC, GTF2F2, PARM1, CDK13, FAM135A, ELK3, EXOC5, RAB8B, NBAS, TMCO4, ARPC5, REV1, UNC119, RPS6KA3, UBE4A, SCD, SRRT, EEF2, NUP88, BTBD3, MYO1C, PGAP4, B3GALNT2, PRPF38A, SLCO2B1, MCL1, FASTK, RNPS1, HAUS6, DLG2, RPL9, ARAP1, TPM4, ROR2, KATNA1, DCN, RAD1, TRAF1, DCHS1, USPL1, ABHD10, SLC4A7, PFAS, MOB1A, PLD3, MTMR2, ORC2, GMEB2, AASDHPPT, PTPN13, NOM1, ANPEP, EGLN2, UAP1L1, PIK3R1, KTN1, KLHL5, WDR24, ALPK3, UBE2B, GSK3A, HYAL2, RNF168, ZC3H15, OGFRL1, TSHZ1, ADAMTS9, SRP19, SLX4IP, MCUB, USP31, JMJD1C, CAPZA2, WARS1, SNRPA, PRPF38B, KDM2B, MYO9B, ZNF638, KSR2, NSMAF, ECHDC1, LOX, VCPIP1, KLC1, BICD2, REEP5, IMPACT, NDE1, RSRC2, F5, NFKBIA, C1QTNF7, SLC15A3, SUCO, ANXA5, POLR1B, THUMPD3, MANEA, SLC6A9, MBTD1, METTL25, AKAP11, YWHAE, ACSL5, MARCHF5, RAB30, MAN1A1, MYOF, AGR2, NSRP1, FAT1, SEC16A, DIP2B, CEP43, NEK4, NUPR1, SERINC5, GNL2, NME7, CALM1, MFSD11, ETV6, CPNE1, HAUS5, PHF23, ZSCAN25, DNAJA1, NDUFB8, DENND2A, DMAP1, ZMYND11, GALNT7, WSB1, ZFP14, ZNF558, ZNF77, RIMS1, NFE2L2, HECTD1, UBAP1, PDE5A, TRAF3IP2, POMK, NUFIP2, DENND4A, TGIF1, PTPN23, ITSN1, XYLT2, TPRN, ANXA2, MRPL48, MRPL30, TUT4, SEPTIN9, SIKE1, YIPF4, RPL8, SSPN, FRMD6, NUCB2, ABHD17A, RIMKLB, CC2D1B, RPL15, TRIM23, HERC6, SRC, LAMP2, TSC2, TCERG1, TPT1, ATP8B1, DCAF8, GALK1, SFPQ, ZNF629, FBXO8, QPCT, THSD7A, ERGIC1, S100G, SRSF7, ACAD9, KRTCAP2, HTRA1, AKTIP, EIF4G1, NYNRIN, RAP1A, CEP295, DST, TADA3, CARF, PPP4C, SIRT7, CENPI, SCN8A, MTREX, PARP4, OCIAD1, CDK2AP1, PES1, CA11, TSNAX, MMD, PAK3, SLC9A8, PDCD11, MED24, TRMT10C, CACNA2D1, PARVA, USP54, ICMT, IL18R1, MOB3A, ICAM1, XPO4, SPSB2, APLF, MX1, IKZF5, RWDD4, GLT8D2, KPNA6, LACTB, CEP170, RSBN1L, DHRS7, GORASP2, GKAP1, NFKB2, STK10, GNA14, PIGN, COL4A6, WSCD2, EXOC1, PARD3, HNRNPR, CHSY3, SMIM20, PROS1, LAMTOR1, LGR4, TBC1D24, PDCD6IP, CACNA1H, ERP44, CARMIL1, ZNF227, GPS1, SMAD5, SENP5, PLA2G10, SLC39A10, SF1, ZFP91, LPAR1, SART1, COTL1, XPC, ATP2A2, MRPL58, FASTKD2, KLHL33, ERI1, CUEDC2, ATG3, LYN, GFM2, DPY19L1, TXLNA, PGR, R3HCC1L, PRKAA1, ARID4B, KGD4, CD2BP2, CSDE1, TCEAL8, RANBP3, EIF3H, HACL1, TCTN1, FBXW5, UBE2E1, MTA2, ZHX1, DDOST, ARHGEF10L, TMX1, MBNL1, ROCK2, COBLL1, KIRREL1, RLIM, CPED1, WDR37, SLC38A11, CALD1, XIAP, MRPS14, TRANK1, SLPI, COL6A3, CCT8, SEMA3F, VWA3B, HEXB, PPP2R5B, CLTC, FURIN, WFS1, BTAF1, NF1, GOSR1, OSER1, INPP5F, ARHGAP18, RTN3, NRIP1, SCARA3, CDC42BPA, ABHD5, LRCH1, RNF149, ATP8B2, LYPLA1, DDX1, PPP1R2, EXTL3, IRF3, TRA2B, LAMA4, UAP1, SOCS6, CDKN2AIP, EMP3, RNFT1, ADGRD1, NAA35, PKD2, SH3GL3, CBX2, DCLRE1A, LRRK1, THOC7, TM9SF4, SRSF11, KITLG, RBM39, PGGT1B, EIF1AD, MCCC2, FRYL, ZEB1, MSL3, SPARCL1, SLCO1A2, CTSC, LAMB2, PDIK1L, NDUFA13, CCAR1, FBXO33, CSNK1G3, DNMT3A, MON2, RMND5B, WDR45B, ZKSCAN1, TGFBR1, BTF3L4, CDK5RAP1, RNF145, POGZ, DAB2, PAFAH1B1, DPY19L4, TMEM63B, ANGPT1, RNF185, C2CD3, YPEL5, UBTD2, TTC14, C2, CCBE1, CCDC50, VEGFC, PNMT, ERC1, BGN, FAR1, PIGQ, HPSE, HUWE1, KMT2E, PSMD2, MADD, WWP2, ERLEC1, PELP1, HTT, LEPROTL1, SLC7A6OS, SCFD1, FIBP, HACD4, PKHD1, PPIL4, PRKCD, RAB11FIP2, CPD, KHDC4, EFNA3, WDR26, KIF1B, SBF2, IL17RC, FGR, MKRN1, ZNF569, ERN1, CALCRL, LRP11, DNAJC19, PNPT1, ARHGAP24, ARAF, ARL6IP6, ZNF609, EPS15L1, RNF19B, CSPP1, RASGEF1B, LIMS1, COA8, MMP28, CCDC47, PPM1K, ZNF148, CASP8, LRBA, IFIH1, KERA, RPLP1, LRCH3, ZMYM3, SLC38A7, BCAS2, IGFBP7, PDE6D, PLA2R1, CEP162, ITCH, PTPRM, ASPA, PIAS3, RAB18, PABPC1, MED30, DNTTIP1, MRPL51, SLC12A9, GOLGA5, ZNF276, SMAD3, TNFAIP8, ETFBKMT, SH3PXD2A, DNPEP, NFAT5, SMS, VAPA, BTBD10, FEM1B, NDUFA5, PIKFYVE, RIGI, APH1B, GRK3, PSD3, IFT74, SYNE1, MORC2, SLC24A4, TBL1XR1, ZNF250, GK5, TRIM2, CKAP5, ZNF770, CLCN4, RAPGEF2, RCAN2, CCDC170, SFMBT2, TOR3A, POLA1, FBXL19, SPOP, ATG13, PPP1R9A, AHR, ZC3H14, PTEN, CDH5, GALNT1, SPCS3, FAM193B, CIZ1, BROX, TRIP11, LGALS1, RAD51C, SF3B1, FGFR2, AFAP1L2, MDM2, SCAP, SLC5A1, ATP6V0A2, LRRC17, UEVLD, SH3BP4, ABL2, IDS, SNX1, COQ5, SLC8B1, ANKRD6, ZNF45, ZBTB33, KLF4, DHX30, ZNF410, DDX51, ARHGAP32, AR, FHIP1B, FKBP4, RNF213, EIF5A2, PIGL, SV2B, DNAJC14, JAZF1, ACTN1, TIA1, SNX13, ARHGAP35, MAPKAPK5, RXRB, RSRC1, DOCK10, COPB2, RPP38, PIR, GART, BAG4, GIT2, ADM, NIPBL, MRPS6, PSMD14, E2F6, BBX, FASTKD1, TXNDC16, UTP25, RPL3, FAM168B, ATP13A5, HHIPL1, KLF12, COL1A1, ALPL, MRTFB, NBN, SLC22A16, PLPP1, BZW1, ZMYM1, YPEL3, PHF3, MMS19, ABL1, TSC22D1, ZDHHC5, TFPI, TMEM230, SCUBE2, GPALPP1, ALDH1A1, LMAN1, MYH7B, REST, DDX54, RGP1, ANKS1A, FKBP8, YAE1, RERE, G3BP2, SLC6A6, GMPS, KIAA1217, XAB2, SLC38A9, TIMM44, TRIM25, PLD1, RPS27L, CASD1, PGAM5, MACF1, CNOT1, SETD3, UBASH3B, CCS, CYLD, OAT, POLR2M, SLC13A5, CDH17, DYRK1A, DSTN, FBXL20, DNMT1, SRGN, NDUFV2, P3H1, SUGP1, CDC7, PIK3CA, DYNLL1, CD164, MBLAC1, SF3B4, EMC2, SLC35D4, TUBG2, RBM14, IL1R2, KBTBD2, SNX5, PLCB1, EOGT, AP2M1, NRDE2, INO80D, TES, RIC8A, MYO9A, RABEPK, MTRF1L, ST14, STAG2, SENP7, RBM41, HNRNPK, CCN1, HPGD, TAGLN, IFNAR1, ITPRIPL2, RFLNB, ACTL6A, SLC15A1, JARID2, MNAT1, HMBOX1, NVL, SETD5, LDHA, RBBP8, PLS1, MAP1B, RRP1B, SLC37A2, ENPP3, PDIA3, SGCB, MEP1B, RIF1, RABGAP1L, GTF2I, SUSD6, RBM26, AEBP2, TUT7, PTBP3, ANXA4, GOLIM4, COL4A2, GLMN, MAT2B, ADGRL2, SBNO2, F3, UBE2D4, GET4, ST6GAL1, FAP, IPO5, UBE2J2, MARCHF6, LAPTM4B, PARP9, UBA7, ACOX1, CALU, CHCHD7, PYURF, RP1, RPS10, UBE2V2, TBC1D23, AMMECR1, S100A2, TMBIM6, PPP1R13B

Column: VMS3-6-196-s003.xlsx-Sheet2-Both
Caption: only were found at ED5, 1,059 DEGs were found at ED15 (Figure 1, Data **S3**)  Click here for additional data file
Genes (365): PRP4K, TRAF1, ZBTB18, COL4A2, PGD, ARHGAP27, SEC31A, SLC24A4, ZMYM3, WDR75, MSL3, ETFBKMT, SLC2A3, FARP2, MED23, SBNO2, EPSTI1, SBF2, MBTD1, ZFP14, EIF4G1, SLCO1A2, LRBA, GAB1, ANXA4, LMAN2, ALG1, ACTR3, MON2, FGF1, RETREG1, SYBU, ALOX12, FBXL19, IFT88, ENPP5, STK17B, DCHS1, SYNCRIP, DHX30, WSB1, CLASP2, CKAP5, SDSL, FUT1, CCT4, ENPP4, MET, SLC19A2, RNF19B, XPO1, LIPA, RPS6KA3, SLC25A51, RHOBTB3, PPM1K, REV1, MAOA, INSR, HERC6, ACTN1, TBC1D24, SFMBT2, PPP1R9A, AP3B1, NCOA7, STAG2, SETD5, MBOAT2, VARS1, TRIM2, INPP5F, EMB, RFLNB, COTL1, KDELR3, CD44, LIN7A, OXSM, LUC7L3, SRGN, ZNF638, IFIH1, LCP1, KGD4, ESR2, GART, PLSCR2, GPM6B, BZW1, ANKS1A, SORBS2, LOXL4, RP1, LRP2, FUBP1, RAPGEF2, RSL1D1, GNL3, CLSTN3, TBP, ARPC1B, NYNRIN, MCL1, CPED1, ACADM, PTGIS, CALU, HNRNPC, RRP1B, ATP2A2, PLOD2, ITGAV, IRF3, PTX3, CNTNAP2, NFE2L2, PRKG1, PARD3, SMS, IFI44L, DOCK6, ZNF207, TAP1, MAP4K4, AGR2, PLCB1, DOCK10, ZNF214, ARHGAP28, TPM4, SNX5, CARMIL1, BDH2, TUT4, ATP13A5, CIDEA, S100A4, WRNIP1, KIAA1217, HTRA1, PSD4, DYRK1B, TIA1, NEDD1, CHD9, ABL1, S100A2, PIK3R1, EIF2AK2, YWHAE, PRRX1, SEC31B, TRIM3, ARHGAP32, SPIN1, XRCC5, CDC7, TMEM100, KLHL33, CLN3, RNF150, FRMD4A, WARS1, MEP1B, TIGD2, LRRC17, ANK2, HTT, B4GALNT2, P3H4, DENND4A, CDH17, CACNA2D1, KIF20A, ABHD4, LDHA, ST14, NUMA1, ATP1B1, LGR5, CSDE1, PTPN3, SLC6A6, MX2, KLC1, RASSF9, CEP350, SUGP1, ZNF770, GOLM1, OSBPL9, ARHGEF10L, TCF20, HEXB, PSMD12, LAMA2, PRPF40B, DCN, ATP8B1, TCERG1, PIKFYVE, PIR, ARAF, USP31, TXNDC16, TOPBP1, ADAMTS9, PKM, TAGLN, UAP1, F3, ZRANB1, AP2M1, RAB30, LPGAT1, COLGALT1, PARVA, FGD3, TLCD3A, ZNF23, ADAMTS5, CNOT1, SSH2, TRMT13, FNIP1, MTA3, SGCB, GPD1, ZNF462, MICAL2, ADGRL2, CD109, PPP1R13B, CYRIB, DDHD1, MRTFB, TAOK3, C1QC, MORC2, R3HCC1, KIF27, ERBIN, CWH43, DST, PHF20L1, MX1, PABPC1, PLA2G10, CLCN4, RAB8B, GPRC5B, ZBTB33, GNL2, CKAP4, HSPA8, COA8, TUBB6, FAM149A, ABHD5, RBM47, ARHGAP26, SLC13A5, BLTP2, DLG2, CEP170, GNAI1, ADM, CTSS, FADS1, PRR15L, PTPRZ1, CDK5RAP1, TRMT1L, LYN, CLCN5, GLCCI1, MCCC2, YPEL3, SMARCAD1, SIPA1L1, NAT9, GNA14, SLCO2A1, SCARA3, QPCT, SFPQ, KSR2, SLC25A36, SLC38A11, PICALM, UCHL3, SLC29A1, ADIPOR2, PAK3, FGR, NEO1, F2RL1, ICAM1, PALM2AKAP2, LAPTM4B, SUCO, RBM41, UEVLD, KANK1, RWDD4, MKRN1, ERICH1, OGDH, FDFT1, RNFT1, SCAP, AMPD2, HYAL2, OSBPL3, CBX2, CCN1, SIK1, CCDC50, FGFR2, SPIDR, RAB31, COL4A1, PTBP3, TRIP12, SLC1A1, EFCAB7, RNF213, UBN1, MYOF, AASS, GOLGA4, BCLAF1, MMP28, MACF1, MAN1A1, MBNL1, NFKB2, DNAJC10, F5, CTSC, TNFAIP8, RIPK3, PSME2, SPP1, ARHGAP6, ECHDC1, SERPINE2, NUDT6, HSPH1, TEAD1, PDE4B, CDKN1A, IFNAR1, DSP, ZNF333, REXO2, ARID1A, THRAP3, RABGAP1L, BROX, UTRN, RPS6KA6, NOM1, CLDN8
